Gene lists read by software from the paper's tables and supplementary files (Rummagene). Names were converted to human gene symbols, whatever the organism studied; row order is not kept.

Genes (5): TLR7, IRF7, TNFSF10, RPL13A, CXCR4
Column: srep29891.nxml--Gene
Caption: used for quantification of transcripts by real time quantitative PCR are indicated below in **Table 2**  Primer’s sequencesRPL13ATRAILCypBIFN-α1/131TLR7IRF-7CXCR4

Paper: PMC4944138
